Paper: PMC12292623
Source: Rummagene, which extracts columns of genes from supplementary tables. Genes are given as human symbols even where the study used another organism, and not in the table's order.

Column: biomolecules-15-00997.nxml-Table_2-Gene
Genes (14): ATP6AP1 ATP6AP2 ATP6V1A ATP6V1B1 ATP6V1B2 ATP6V1C1 ATP6V1C2 ATP6V1D ATP6V1E1 ATP6V1E2 ATP6V1F ATP6V1G1 ATP6V1G2 ATP6V1G3
